Paper: PMC6657044 (part 2 of 3)
Gene lists read by software from the paper's tables and supplementary files (Rummagene). Names were converted to human gene symbols, whatever the organism studied; row order is not kept.

Column: 12920_2019_542_MOESM2_ESM.xlsx-S1-ENSG
Caption: theoretically identical. The relative distributions of mutations per gene can be seen in Fig. **2**  Tables S1-S9. (XLSX 1175 kb)
Genes (2081): DHRS2, NECAB2, OTOF, CETP, RPA2, C12orf56, ACOT12, ELMO3, CLEC11A, NLRP6, ANO2, ZMYM5, MIPEP, PTCHD3, WDR38, CCDC38, ALOX15B, CA9, SLC6A19, MNDA, NLRP9, CST4, TMEM143, PIGB, LNPEP, RFC4, TRPM4, ABCB6, DAO, GIPR, AS3MT, CEACAM21, SIGLEC14, REM2, CDHR5, GARIN6, CIMAP2, DDX11, PIGG, CYP4F11, IL20, LONP2, LGALS8, SIRT2, DNAH3, JCHAIN, GRAMD1A, SH3BP2, OVCH1, CRISP1, DSC3, IMPG2, DHX34, MIIP, KRTCAP2, GSTA5, MED8, TSPAN19, TTC22, CFAP58, SERGEF, EXO1, PLEKHG5, ZNF410, TMEM44, UTP6, ERAP2, CYP27A1, PPAN-P2RY11, SCTR, LPA, MST1R, CYP2A6, PAPSS1, PALS1, B4GALNT2, GIMAP4, CARD6, RAB23, GPR137B, ASTN1, MCEMP1, ACAA2, RAD54B, PEX13, DENND1C, LTV1, FAM81B, FAABTP, ZNF343, KRT38, FAM8A1, TG, SHISA5, METTL27, ANKIB1, FUT6, RMND5B, IAH1, SULT1C3, MPP4, HYAL4, ABCG8, MDH1B, PXT1, IRAK2, AGR3, MAN2A2, MUC22, ERICH5, SPG7, SLC15A3, FKBP15, MCTP2, DDX51, NUCB1, PYGM, CATSPER3, PON3, RBM48, SLC17A1, POLR2E, CARD14, HNRNPLL, KIAA1755, DCHS2, CCT6B, MKNK2, DCAKD, C5, CD207, TRPM5, S100A4, SEC16B, SPMIP3, TNK2, NPNT, DRAXIN, AFM, XRCC3, NEK11, DDX25, TPMT, NIPSNAP3B, RETREG2, SERPINA10, C18orf54, GCKR, DEPDC7, CCNH, NPHP3, ERC2, PACC1, ADGRV1, MLH3, WDR72, SNAPC4, ME3, CLCN2, ADAMTS20, UCP3, ASIC5, ZRANB3, MITD1, ABCC2, PRTFDC1, RNF175, YIPF7, BCO1, TMEM67, SLC11A1, ZNF585B, DUOX1, PCSK4, ANXA9, NOC2L, GEMIN5, SMARCAL1, TRIP11, CEP131, GZMK, PI16, SLC25A23, THNSL2, NCCRP1, SLC6A18, AGER, ZDHHC23, BTNL8, VPS41, KCNK6, TMPRSS11B, XYLB, ASAH2, SEZ6L2, ACOX3, ATP2C2, MAPK13, TATDN3, PSG3, TAC3, PSG4, SLCO1C1, SERPINI2, ATP8B3, TOP6BL, ELMOD3, MMEL1, BHMT2, AVPI1, EEFSEC, DHRS4, NOD2, AXL, TACR2, XRRA1, CIZ1, POLK, MUC17, ZNF582, CST9L, TRPM8, EXOC3L4, C1orf185, ZNF155, ACSM3, CMA1, CACNA2D4, RSRP1, PKD2L1, CLEC4C, MYCT1, CFAP96, HLTF, ADAM8, FBXO16, LARS1, BTN2A2, ALDH3B2, BOLL, SLC25A31, ABCC12, CAPN1, PUM3, KIF9, PRSS12, UGT1A10, KDM4C, UQCC6, SLC10A2, KLHDC9, CYP2F1, ADAM22, DTX3L, ACSM6, BPIFA1, MTUS1, DCD, BRD2, FKBP10, ADCK1, PPM1J, SIRT5, FLAD1, FBXO27, KLK4, MTR, ENPP3, DEDD, SVOPL, GRIN3B, IL17RB, FSD2, PLB1, ZNF417, IGSF10, CFAP73, LIMS1, LILRB1, MBIP, TMEM14B, CDHR2, KLHL27, RP1L1, ANKRD26, DLL4, DNAH14, C14orf180, SEPTIN12, HSPA12B, SELP, TMC5, CLEC9A, CYP3A43, ADAM2, IFTAP, RXFP1, TMPRSS7, SFXN2, PLEKHA7, MMP27, CA12, FAM186A, FAM161A, DPP4, NWD1, CD109, AMPD1, PCK2, EME2, MYOC, CNTLN, ABCA13, ZC2HC1C, ZNF493, PUS7L, FBXL4, CNBD2, CD300C, PKHD1L1, TNFRSF10A, OAS2, LRWD1, IGFL1, C1QTNF12, MICB, MPIG6B, TEPSIN, C11orf71, ANKRD60, NMRK2, GBP2, ANXA3, PDGFD, ANAPC5, CAPG, SLC22A4, CRYBG1, MTERF4, PEX11G, STOX1, POGLUT3, MCM8, RNF213, SEMG2, SCARA5, OLFML2B, TRAP1, SBNO1, CRISP2, SLC10A1, INPP5B, SPINT1, IL38, SEC31B, CIAO1, EPS8L1, COXFA4L3, IL17RC, INTS11, SIRPG, SERPINB12, FAM216A, OARD1, KRT73, EPS8L2, COQ2, KLC3, MYH8, ABITRAM, ZNF142, CEP152, MYO1A, TXNDC15, ENTPD3, CAT, GFRA1, AMT, INSC, PRB4, RIMS2, GPN3, TCEA3, SIGLEC12, MMRN2, TRIT1, JHY, ALKBH3, KLKB1, LTBP2, CDKL2, TNFRSF25, MCM2, HBP1, LRRC71, ABHD18, RAD52, FAM151A, TTC29, CES3, MED26, CEACAM1, METTL3, C12orf42, IFT172, LRRIQ3, CPZ, TMT1B, CRNKL1, ASTN2, NAALADL1, ROM1, NMRAL1, LRCH3, RGS11, THSD4, POFUT3, C7orf33, CFH, CCDC138, MTA2, PROSER3, IFI27L1, S100A11, CCDC191, ST6GALNAC6, TRIM54, SETD9, HMMR, CABP4, CTSE, CDH17, BPIFB3, UMOD, RFX6, SLC25A39, GOT1L1, ARIH2, CCDC102B, OCM, SLC14A2, MPDZ, CCDC78, LETMD1, DNAI1, MATN4, DPYS, RNF10, SCNN1D, ADGRE3, FAM187B, ZFP69, SCGB1D1, RHBDL1, AP4S1, JMJD4, ISM2, ITIH1, MCPH1, ZNF692, LCN12, ADAP2, CARD19, KLK14, ERCC3, MYRFL, WDR64, TMEM134, AURKB, RPP25, OXR1, TRIM22, GASK1B, DPY19L4, RPUSD1, NQO1, ENPEP, PRR27, NEIL2, NDUFB4, TP53I3, ABHD15, GPSM2, MYOF, GPA33, PACRGL, GALNT5, TGIF1, MUC4, PLOD1, SERPINA12, CCDC66, GOSR2, DYTN, USH2A, TRMT61B, TMEM145, GBP5, AOX1, PCM1, GUCA2A, CCDC7, QTMAN, CPB2, ICAM3, PLCE1, NHERF4, FAM194C, LRRC27, RIPK3, ALPK1, RPL3L, ZNF550, SPEF2, GLIPR1L2, NEK4, RTKN, TOR3A, CELA2B, AKAP9, BCL2L12, HGFAC, TMCO1, GPR142, SCN7A, CES5A, DLEC1, DNAH7, DQX1, STAP2, GYS2, ROS1, NPC2, BPHL, LMAN2L, RPS6KC1, TRIM40, AVEN, NRAP, SELENBP1, RAET1L, ARHGEF28, C9, WNT11, UQCRH, COL6A6, ARAP2, WFDC1, ANKRD23, C1orf50, PRAMEF2, AMZ1, TMEM176B, RDH12, EFCAB7, ESYT1, IQCH, LY6G6F, DENND2D, PINK1, AAAS, GHDC, LZTFL1, CLPB, DCDC1, GPHN, ZNF135, MARS1, PTH2R, PSG6, LCN6, LAMB4, SH3TC2, A2ML1, AURKC, LRRC39, EPB42, MYH15, TMCO4, LCLAT1, CYP2J2, PARM1, ZSCAN16, KLRK1, DIS3L, OPRM1, PIGK, SIGLEC8, RIPOR3, GRB14, KRT84, PHLDB3, FAHD1, CATSPER4, FAM162B, XDH, MS4A15, OR7G1, TEX35, TWNK, FAM114A1, PSG9, VARS2, SPATA4, KRT36, GLDC, OVGP1, ODF2L, NOP14, IGF2, EFCAB12, PHIP, CD8B, ENOSF1, DISP3, PDE1B, STXBP3, C16orf46, ACOT11, C2CD5, PPP1R36, RORC, FCN3, RNFT1, GFRA4, ARHGEF25, NEBL, C16orf89, TCHP, TIMD4, DHCR7, SLC26A8, MTHFD1L, PMS1, SKIC2, CMYA5, PSKH2, CORIN, SDCBP2, CRTAP, OCEL1, ALLC, GZMM, APPL2, NT5C1B-RDH14, SLPI, ZNF396, MLF1, FCER2, TTC16, ZNHIT1, BTN3A3, C8G, NME6, UGDH, CYP2C19, FYB2, ENTREP1, ZIK1, CCNC, USHBP1, SLC47A1, MEAK7, GDPD3, TNKS2, PLSCR2, IL17F, EML3, IFT122, SLC26A3, IFI44L, LRG1, WDR81, MMRN1, CCDC149, ETV3L, ROBO4, ATPSCKMT, AOC2, DLGAP5, KIF16B, HERC6, ENGASE, FAM216B, TNFAIP6, HOOK2, CD36, CEP128, NCKIPSD, ZFAND1, CUL7, LCA5, CFAP299, ADH7, SLC36A4, REXO4, TRIM31, CROCC, FGFBP2, XRCC1, SYT3, CCNI2, ANO9, RABEP2, CRB2, UFL1, ZNF704, MS4A14, ZNF212, MGAM, PDZK1, RGL3, RBKS, COL7A1, TRIM63, UGT3A1, DHX57, PCDHGB3, MINDY1, AVIL, GALC, SERPINB13, TDO2, SETD2, FCRLA, C1orf87, PLEKHO2, BLNK, GAL3ST2, DOCK1, CEP135, LRRFIP2, TMEM95, IFNK, NBEAL1, TGM7, ALDH4A1, PLEKHH2, ZNF862, ANKRD53, OTULINL, MTARC1, CEP95, CFAP251, ARHGEF37, MAP3K19, TMEM82, ATP10B, PUSL1, KASH5, ME2, FIBCD1, CCDC110, MVP, GPT2, CNGB1, AMBN, LRTM1, MRPS15, CEACAM4, CRISPLD1, DDX43, LMNTD2, RGS22, MTFR2, TTLL2, DDX10, SCN9A, L3MBTL1, STARD6, ABTB1, WDR27, MMP15, MYH13, SACK1A, BNIPL, CAPS, PLA2G4D, SORBS3, SFTPD, SNTG2, TRIM5, PPP1R15A, EFHC1, PTPN18, CNTN2, TP53TG5, PTPRH, ZNF80, PLEKHG4, CCDC28A, HBB, CES1, ZNF211, PLET1, AAGAB, PLA2G4F, LRRC20, PLEKHG4B, SLC30A8, FIRRM, MIB2, MZF1, BBS2, STN1, APOC4, GSDMD, FUT2, RHBDD1, JMJD8, FAM221A, PCDHGC5, BRME1, UNC93A, C1orf53, FCRL1, TDRD9, CYP2A7, DEFA6, ANKRD27, FAXDC2, GATB, PALLD, BBS1, ZNF429, FCRL3, STKLD1, MYOM2, AHSG, ASPH, EPX, SIDT1, FAM227B, MSH4, IL33, IGFL4, EPHX2, HAX1, ABCA7, MYG1, CORO7, HEATR4, ZNF772, CD247, ECRG4, DUOX2, CDH16, OAS3, TYRP1, WDR74, CD44, KLRG2, PGGHG, MARCHF10, SIAE, VWA5B1, SYTL2, HK3, TRIM6-TRIM34, LRRC34, NUDT7, DHX58, UNC45A, DTWD2, AQP7, CEACAM7, ZNF568, ATP13A5, ASB16, ZACN, BAZ2B, SLC16A10, ENTPD4, MAPK15, INMT, FAM120B, ARGFX, CRTC1, KLK13, ALG8, POP1, ZP4, ANKRD30A, MTO1, HELB, CFI, PPEF2, YME1L1, KIF24, CCDC178, SLC22A14, SLC46A2, SLF1, CFAP90, NME8, ADGRF4, KIR2DL1, GNAT3, CR2, ZAN, VIPR2, DNAI7, MYH4, BAIAP3, DBT, FABP2, ZMAT3, ACO1, UROC1, AK3, SLFNL1, GUCA1C, SEMG1, SLC7A13, TRMT10A, MYOM3, ACOT8, TRIM45, NLRC4, TREH, C17orf107, MIB1, FCRL4, TMC2, PREPL, TTLL9, GMFG, TRPM1, CAPSL, PXDNL, ABCC10, GCFC2, C11orf21, DNAH6, ALOX15, PLEK2, KRT83, KNL1, GARIN5A, C11orf16, TM4SF19, PSG5, SECTM1, TRIM17, SLC22A11, TTLL10, SIRPD, NOC3L, ELP2, AOAH, SPAM1, SH2D1B, ZNF335, BBX, AGPAT2, DGKE, TUBA3D, CCNJ, IQGAP3, CAPN11, ERICH6, CDC27, CD160, SPACA9, HEMGN, ETV7, PPID, MMP1, MCM3, C11orf86, HDAC4, SLC39A5, CEP89, PGAM2, GRHPR, HKDC1, DUSP4, PIP4K2C, BAG4, VIT, OLAH, MORN4, KLHL31, GRAMD1C, SMPDL3B, APLF, ILDR1, TTC23L, ATP10D, NOB1, GBP4, LRRC56, PIGV, ADGRE1, LCN2, OSMR, DLL3, CFAP77, SLC25A45, ASB10, GBP7, BLM, TULP2, GLO1, OASL, TMC1, TFEC, UNC13D, STX10, SHQ1, HELZ2, FSCN3, ERICH3, SIGLEC1, SKIC3, ANGEL1, MYO1B, C6orf118, MARVELD2, TRAM1, FAM174B, CATSPERG, SLC16A13, SLC46A3, PLD2, SPINK1, ERCC6, ATP9B, ERCC2, NDUFAF5, SYNE3, LILRB5, GSDMC, HACL2, TEX15, TIMMDC1, AURKAIP1, PSD2, PLCD4, SNED1, ARMC12, SULT1A1, ALPK3, EGFL8, SARDH, CYP2B6, CFHR1, MADD, DIS3, TADA1, PHLDB2, BPIFB6, GNA14, ASB15, PKD1L1, FGL1, CYP4A22, DMKN, FBN3, PTCD1, MSS51, DGUOK, TMEM252, PCCA, FASTKD1, C9orf43, UGT1A7, EPSTI1, PIWIL4, NMUR2, EAF2, UGT2B10, KRT75, AP1G2, GPATCH3, SCRN2, CPA6, TMPRSS9, TEX9, DDO, KRT74, UGT2B11, USP50, ALPK2, SELL, KHNYN, CFAP43, MINDY4, HEATR6, PRODH2, PRH1, SLC2A7, PRKD1, SLC22A1, ART1, ADAM18, PCCB, PTGIR, MRM3, AHI1, IDI2, DPY19L2, CFAP61, CCAR1, LRRK2, TSTD2, TMF1, FSAF1, DYNC2H1, PCDHGA3, AGMO, ZNF277, TFPI2, CFAP97D1, DPEP2, TBPL2, GPAT3, CLUL1, DNAH1, LMBR1L, TMC3, IFIH1, TAS1R1, CRYGN, KLB, FARP1, CFHR4, TMPRSS5, TMEM54, LSG1, CCDC57, SIGLEC9, SLC27A5, ANXA7, PDE11A, EXOC3L1, MRS2, CCDC198, CD1C, ERAP1, VWA3A, FAM151B, KLRC1, ZNF426, WDR31, RAD1, DGAT2, CWH43, CBLC, HEXA, RHBDL2, CMTM4, NEIL1, CHD1L, SART1, MLKL, ACE, CPA1, NEDD4, FSTL3, ANKRD42, SLC22A24, RLN3, SIN3B, CHAT, CEP192, PPP1R18, DNAAF2, QTGAL, LRGUK, ALDH1L1, ZNF729, CES2, LIAT1, SEC23B, ACP3, STYXL1, COL20A1, C18orf21, CHI3L2, ADAMTS14, CACNA1E, WRN, ELSPBP1, IL11RA, SPAG16, ANKMY1, ANXA5, KRT76, PMS2, NSUN6, MAP3K6, CRACR2A, CAB39L, LPO, MS4A6A, NOXO1, IFT81, HTR3B, TRUB1, PLA2G4C, CCDC86, SDHB, C8B, UTS2, NINL, PYHIN1, RNASEL, BTN3A2, COL10A1, HHATL, CAPN9, PRPSAP1, ADAM33, FANCC, GARIN1A, PLCD1, ORC3, GLYATL3, CD300LB, NUP133, NAALADL2, MAP9, RPAP1, UGT1A4, PDIA2, TMEM231, NLRC3, CDK5RAP1, FGGY, GNL3, C11orf52, SLC22A25, CNTRL, MMP9, ADAMDEC1, SPAG8, RUNX3, GRAMD2A, CFAP69, PCDHA9, CD209, RHD, BPIFA3, BFSP1, VEPH1, GPHA2, CIMIP2B, PMFBP1, ZSWIM1, KLHDC1, TXK, HTR2B, IL5RA, SAXO4, CHTF18, KRT33B, FADS1, SUSD3, SI, METRN, OAS1, ANKZF1, NLN, PRR30, SLFN11, CIMIP2A, SLC25A40, CCDC27, MPP7, UQCC2, MGAM2, ADAMTS13, SLC10A6, AIFM2, HAVCR1, TTLL13, BCS1L, NDUFA5, HMCN1, LTK, FMO2, ENDOV, DELE1, WDR41, DCK, NLRP14, GML, STAB1, AHRR, NSMAF, OLFML1, CNKSR1, PCDHGA5, ACIN1, TRMO, PVRIG, CEP112, NCR1, FBXL8, SUMF2, DEFA4, TTLL5, DNAI3, TMEM170A, SRA1, SPINK13, RNF157, TTC21A, SMPDL3A, TOP1MT, SLC25A41, TSLIG3C, PRRC1, SAMD4A, CFAP44, PTGDR, ZBBX, SSH3, HOXC13, FAM25A, DHDH, SMURF1, GBP3, CTSF, NSUN4, HARS2, WDR6, SUSD1, RAD18, DDIAS, PPM1H, CCDC170, MMP19, GTPBP8, LRIT2, NLRP8, CRYZ, IRAK1BP1, SUGCT, C5orf46, PLA2G2D, IRAK4, MYBPH, ALDH1L2, GPLD1, SMTNL1, KIAA0408, GHITM, C11orf65, CXCL8, SLC25A21, RUSF1, KIN, ATIC, WDR97, CYP4B1, MYH7B, CDKL3, PTGR2, CROT, DCLRE1A, AMPD3, SLAMF8, PIF1, C5orf15, GALNT8, HIBCH, OLFM4, CTSW, QRICH2, PHC1, MRNIP, FZD6, MYO7A, REXO2, ADGRF3, NLRP12, ABCA10, BRCA2, HHLA2, PZP, ABHD4, UACA, TOGARAM2, CCL24, CD1A, SLC27A6, ANKRD24, HSD17B2, VILL, SERPINB8, DAND5, SERPINB9, FHOD1, LVRN, MNS1, COL21A1, LZTS2, MMP3, ENPP5, KALRN, GCNT2, EPYC, SHCBP1L, ACMSD, ECM2, RTP5, AGMAT, RAD51B, ANKRD62, HSD17B14, PLPP2, UGT2A2, KRR1, BBS7, TMPRSS4, CLGN, KIF27, RASSF6, KBTBD12, CREB3, ANKK1, HTR3D, SLC34A1, CEP164, PRDM2, NPHS1, PARP3, UGGT2, TMEM45A, COL28A1, TACC1, ACSM2B, PCDHA11, CIMAP1C, VNN2, ACER2, NGLY1, MYBPHL, SPAG1, MCEE, CTNS, GTF2F1, CIDEB, AGXT2, EFCAB5, CXXC1, SERPINA9, NTSR2, RABAC1, ADD2, TMPRSS12, HINT3, ZSCAN21, SLC26A2, DNASE2B, NID2, SLC27A3, DAPL1, TTLL4, SLC5A11, LRIT1, PSRC1, SDSL, ZNF556, TARS2, IQCN, SLC9A9, GSDME, MST1, QPCT, RECK, RAB19, RESP18, SLC9A4, DYDC2, AKR7L, SULT1B1, ERN2, UBE2U, AAMDC, HBM, CYP2R1, PRIMPOL, RAB3GAP1, ADH1A, HTATIP2, KAT14, SPATA18, NR1I2, POLN, IL19, WASHC5, SH2D6, ENKD1, RC3H1, BNIP5, CCDC14, AOPEP, HSD17B13, METTL2B, PADI4, RRH, MRPS27, KRT35, POLQ, PRSS53, TRIM65, COG5, ABCB11, BICDL2, ADPRHL1, PLA1A, ABRAXAS1, APAF1, ZNF100, NPHP1, FUCA2, ZCCHC4, CYP11B1, RAD9B, OCM2, PHTF1, ABHD12B, ATP5MJ, KRT82, ABCG2, SULT1A2, SLC8B1, COX15, TACC2, ZNF175, INCA1, LIPE, PCDHA3, WDR49, SH2D4A, HOMER3, CPB1, CST2, NPPA, VPS13C, PLCZ1, CHCT1, SEMA3A, ABLIM3, C4orf36, TRIB3, KIF20A, AP1M2, OBSL1, STAB2, VIRMA, MICA, C20orf96, PPIG, LAIR1, HSP90AA1, ABCB5, AKR1C3, ZSCAN30, PWWP3A, MARCO, KCNK7, ZFYVE26, NUPR1, ABCA9, CHMP2B, SLCO1B1, LDHD, TEKT3, CFHR2, APOBEC1, NEK1, ENDOU, SLC4A9, NRIP3, C2orf80, CFAP107, GSTO2, PLA2R1, CSF3R, C9orf152, DCST1, VPS13A, LARGE2, SYNJ2, MS4A2, SPATA33, BRICD5, EFCAB3, IDUA, PPIL4, MFSD1, CAPS2, MOK, LIPK, XIRP1, KCNQ1, SURF2, RABEPK, NLRP4, GALNT17, ZNF317, DNAJC5B, TIMELESS, CC2D2B, FMO5, CFAP45, PWP1, AHCTF1, CPA2, ST3GAL6, COX7A2, TTC39B, SDHA, CD33, STON1-GTF2A1L, EFCAB13, CD5L, BAHD1, SLC28A3, SH2D3A, TNK1, PCDHGA9, PLD4, COL6A3, PARP4, ZNF571, TRNT1, CPM, SDHAF4, NOTCH4, BMAL2, TNFSF18, MCOLN3, RNF32, SYNM, C20orf173, CDK15, VWA3B, PON1, ART3, BTBD9, POMGNT1, SERPINB10, DYSF, STK16, TTC12, CBLIF, SPACA7, CLCN7, AKR1B10, TMEM267, UTS2B, CPAP, TALDO1, SPAG4, RANGRF, PSG8, LRRC53, MMD2, PHYHD1, NME9, ATP1A4, PIK3C2G, TBC1D9B, MRPL28, CLEC4A, GRK4, DRC8, TP53AIP1, GSG1, CD3D, LILRA4, ANGPTL7, CCN4, ZNF354C, CAPN12, GKN2, COL22A1, BTNL2, B4GALT7, VPS13B, GUF1, PPT1, FER1L6, MRPS14, SLC25A24, DNAAF5, SLC5A9, MMP21, GOLGA3, EVPL, CPO, ACAD10, MRPS31, OPA1, ABCC11, HAL, MMP8, BCO2, NRDE2, GNPAT, PCDHGA10, TAP1, MYCBPAP, FBXL13, PBLD, RETSAT, DAW1, ACSM1, GPNMB, SERPINB3, CLPTM1L, NEK2, ELF5, NENF, STOML3, IRAK3, CCDC77, DMGDH, SLC2A8, NEURL2, CD1B, C1orf94, SLC22A2, ADCK2, MPZL3, CCBE1, AACS, SIGLEC7, NIPSNAP3A, SSUH2, IFNL1, FAN1, APTX, ECI1, CD163L1, NBPF3, BCLAF1, TDRD6, EMC10, TEKT2, PLAAT1, UGT1A9, PLVAP, PER2, PHKB, ABCA8, TMED3, ADHFE1, CFTR, VMP1, PANK4, PADI1, BRIP1, CYP7B1, CPA4, FCRL6, ACSM2A, CLCNKA, PRXL2C, GALNT6, ATAT1, ZNF215, DNAJC27, PLA2G7, NUP62, PCDHAC1, MEP1B, GDPD4, TMPRSS11D, QRFPR, SLC38A6, MMP10, BAP1, PSMD5, CTSK, PANX3, RMDN2, CLCA4, ABRA, LGALS3BP, CST8, ALG14, NRIP2, ABCC6, SPATA45, ZNF329, WDR46, C8orf76, PGBD1, COPA, P3H1, CCDC171, SCARA3, PRPH, MSH5, SCD, TTC31, USP53, CIP2A, PRDM7, MICALL2, MAK, NEK5, SLC17A4, NMS, TEP1, CATSPERT, METTL1, CYP4X1, TARBP1, CRYBA2, CALHM2, ARG2, TEX26, ANLN, SLC5A2, C10orf53, NLRP13, PRSS1, CYP4F12, IFNLR1, NPSR1, STEAP4, ADGRE2, CXCL11, CPNE3, FABP4, THBS4, HHIPL2, C3orf49, CLHC1, EHMT2, ABCB8, DEUP1, DCST2, SASS6, EFHB, IGFBPL1, FHIP1B, PAXX, SAMD15, CSN2, IFRD2, MYLK2, LSR, LY9, GLCE, FAM177B, ECH1, CMPK2, KCNAB3, RYR1, C2orf68, COX6B2, SCIN, NME2, LRP2BP, TNNI3K, IGHMBP2, ZNF577, LSMEM2, PCOLCE2, PDPR, CPA3, ARID4A, MSRA, MYBPC2, LRRC74A, FANCM, LCNL1, FUCA1, SLC13A1, MEGF11, NRCAM, SLC44A3, ATP7B, SMYD4, TGM6, CEP290, FCRL2, CGN, DZIP1L, ZNF418, PGPEP1L, ADCY10, CCDC30, TPRX1, AKNAD1, GRK7, ANK1, CNGB3, SNX31, NTHL1, KHK, ARHGAP9, CDC20B, USP45, PINX1, HTRA4, RANBP17, LCN8, MISP, TCTN3, ANGPTL6, NLRX1, ZNF442, GUCY2C, ACBD4, FIMP1, MTHFD2L, ACAD11, TMEM62, HABP2, UNC50, DCDC2B, ADCY4, WNT10A, HRC, TGM4, CDH19, REG3G, RAB25, CYP3A5, HMGCS2, TRIM58, SACK1H, SOHLH1, CST11, XIRP2, KRT24, EDEM1, ATR, CCDC81, RPGRIP1L, MGRN1, OTOP1, ARMH4, CLCNKB, RASAL1, APOC3, CCDC68, PSMC6, IDO2, KATNIP, IL33R, ASS1, ZDHHC16, PRG2, SPTBN5, TEX14, WHR1, THAP8, F11, TPH1, BUD23, PLEKHB1, ORC5, FBLIM1, PMPCA, SLC25A47, DMXL1, COL6A5, SLC2A5, P2RX2, C6, FSCN2, CFAP100, AMZ2, MYL5, RSPH6A, DDX59, PCSK9, DCT, ALS2CL, SBNO2, ERICH1, ATG4D, CCL26, PDE4DIP, IQGAP2, GALNT14, PNPLA1, KIF18A, CUZD1, SETD1B, CYP2C8, SLC15A2, GCA, SCN10A, CREB3L3, ITGB6, C5orf34, PTPN13, KCNK17, ATM, ARHGEF10L, HARBI1, ECHDC2, AZGP1, ACSBG2, GALNT3, ZFP91, ABHD14B, C1QTNF8, GNLY, TACR3, C19orf44, GSTK1, EDN3, PASK, C17orf67, SMIM43, ZNF101, WDR90, FRMPD2, SLC45A4, PADI2, LDLRAD1, SLC9C1, KIAA0753, HRG, FRMD1, MPZL2, LBHD1, ZP1, CRYGA, CHIA, SLC67A2, CDC6, SPATA9, MSR1, IL22RA2, CAPN3, DRC5, C4orf54, SLC25A19, TRPM3, DZANK1, PADI3, PCDHGA6, FLYWCH1, MAMDC4, SCEL, ALOX12, DHRS7, RAPGEF6, ANKFN1, NOX3, NLRP2, MYO3B, NPC1L1, WDR19, TRPV3, ANO7, ACOX2, KRT26, GANC, ELOVL7, NR1I3, ROPN1L, GAA, CENPQ, TMEM270, C16orf78, EHD3, ALDH3B1, TGM5, GUCA1B, G3BP2, ARHGEF38, CYP1A1, CCDC63, TRIM38, ASPM, LAMB3, SLC22A15

Column: 12920_2019_542_MOESM2_ESM.xlsx-S6-gene
Caption: theoretically identical. The relative distributions of mutations per gene can be seen in Fig. **2**  Tables S1-S9. (XLSX 1175 kb)
Genes (1339): ACOT8, AIFM2, OVGP1, NRIP2, RAD52, C14orf180, FAM151B, FBN3, CPM, NPSR1, TNFRSF10A, TTLL4, DNAH3, HHLA2, IGSF10, AKR1C3, ABCC6, ADD2, MMP9, GPN3, STX10, PLEKHG4B, PPIG, MOK, MCM3, TRIM65, PKD1L1, SMPDL3A, AGMAT, CATSPER3, BPIFB6, ISM2, GPT2, OAS3, OXR1, MAPK13, MSR1, SPACA9, TRPV3, BTN3A3, CES2, DHDH, HAL, SIDT1, GDPD4, UQCC6, OCM, LRTM1, KCNK17, HEXA, CRACR2A, TMEM270, TTC31, IL19, RPA2, SLC15A2, C16orf78, CYP2A7, CPZ, TRIT1, CLHC1, HMMR, MYBPC2, EFCAB5, FBLIM1, MINDY1, CNGB1, RAD51B, SERPINB3, SIGLEC12, PDPR, SLC67A2, STPG2, CRYGA, MATN4, BPIFA1, CLCNKB, PSG3, RNFT1, BMAL2, QPCT, USH2A, KALRN, TMPRSS7, DHRS4, ZMYM5, CXCL11, SHISA5, ZRANB3, UMOD, BCO2, PIGG, VIT, ERICH6, JCHAIN, SLC11A1, LGALS8, SCARA3, TMPRSS11D, FAM227B, RNF175, NBPF3, LRRC39, TACR2, AURKC, ABCB5, PCDHGB3, CFAP73, SAXO4, ZNF343, STOML3, CES3, CCDC27, SPATA9, DDIAS, GALNT3, FAM177B, PLCD4, MAP3K19, SLC6A19, ADHFE1, SLC22A11, ASB15, TPRX1, KLHDC9, C6, IFI27L1, LPA, DCDC2B, RNF10, DTX3L, FGGY, STEAP4, FUT2, LIPE, IQGAP2, STAP2, TRIM40, TACC1, ENTREP1, CCDC14, GBP7, SH2D1B, TM4SF19, TRMT61B, GASK1B, ZNF577, CUL7, PPP1R15A, COL28A1, PDE11A, MICAL2, AKAP9, SLF1, CEACAM21, ALPK3, ARIH2, EMC10, PLA2G7, UBE2U, CHI3L2, TTC39B, CARD6, EGFL8, C5orf34, SUMF2, C11orf71, CPA3, PCDHGA5, RAD54B, CCL24, VIRMA, GZMM, ANO2, APOBEC1, TMPRSS11B, ANKK1, CBLC, TRUB1, CARD14, SCNN1D, CCDC170, CXCL8, PDIA2, CFAP58, PSG8, MRPS27, PLA2G4C, BRIP1, CCDC191, QTGAL, CLEC4A, PARP3, IQCH, METRN, CIMAP2, C5, SLC38A6, CDKL2, FAM25A, PSG6, SPINT1, ABTB1, PEX11G, ERCC6, CEP152, PKHD1L1, PIK3C2G, LCN2, CAPN9, CCDC57, UTS2, RLN3, TOP1MT, ACSM2B, EPB42, MIB2, FSAF1, TRIM45, ARHGEF37, PRXL2C, SLC10A1, MNDA, KRT82, C1QTNF8, PCDHGA10, COX6B2, PSKH2, GOT1L1, ATP10B, DUSP4, DELE1, CIMAP1C, SLC22A2, CYP2A6, PPEF2, ATP13A5, LCN6, OVCH1, DMKN, LRRC53, SLC5A9, HEMGN, NUP133, ZNF101, GCKR, KRT84, ANKMY1, IFI44L, SERPINA9, VPS13B, CACNA2D4, FAM120B, AOX1, LILRA4, KASH5, XDH, PCDHGA6, SELL, KRT83, P2RX2, CTSW, COX7A2, FER1L6, IGHMBP2, GALNT17, SCEL, RAET1L, CHIA, KLHDC1, CDHR5, PNPLA1, SLC30A8, PER2, TMEM134, INTS11, USP50, GSTK1, SAPCD1, MTERF4, HK3, AFM, TMED3, VPS13A, PSMC6, AGPAT2, BRME1, PLA2G4D, MVP, CD300C, TIMD4, AGXT2, NIPSNAP3A, IL33, HSD17B14, SEMG1, TBPL2, TMC3, ARHGEF38, ZSWIM1, NWD1, INMT, NSMAF, HELZ2, KRT24, GSTO2, ALDH1L2, LSR, NSUN4, BNIPL, NR1I3, ATPSCKMT, CNTRL, CPB2, PLEKHG5, CNGB3, HIBCH, SERPINB8, DDX51, SDCBP2, TTLL10, NINL, POLQ, RAD9B, MEP1B, ITIH1, PYHIN1, SLC2A8, GARIN1A, ZAN, WHR1, SETD1B, CORO7, ELP2, CCDC66, OAS2, WRN, DNAJC5B, ENGASE, TAS1R1, BNIP5, MYOM3, RIPOR3, KBTBD12, ADGRE1, PRRC1, AMZ1, DUOX1, PHYHD1, PREPL, ANGPTL6, TMC2, FAM8A1, ALPK1, AMT, TGIF1, ABHD12B, CCDC28A, CFAP61, ABCA10, CES5A, PADI4, MEAK7, SUSD3, HYAL4, AOC2, SARDH, SPACA7, TSLIG3C, CYP3A43, SLC17A1, BHMT2, NEK5, PTGIR, HERC6, NLRC3, THNSL2, BCLAF1, SLAMF8, TMPRSS4, C8B, NBEAL1, DCHS2, ENPEP, PLD4, ABCB11, PTPRH, STARD6, EHD3, NTHL1, CD109, LRRFIP2, CRISP1, CDHR2, ADGRE2, RASAL1, DSC3, TTC29, PMFBP1, CTSF, RPL3L, IFNLR1, SCN10A, AVPI1, OTOF, A2ML1, PIWIL4, EME2, PUS7L, REXO4, PON3, RIPK3, ANKZF1, AP1G2, MIIP, REG3G, MST1R, CYP2C19, CPA1, CAT, ANXA5, C12orf42, CNTN2, GALNT14, DDX10, CYP2J2, ADAM18, SLC44A3, ETFBKMT, TOR3A, UGT1A7, LRCH3, FBXL8, PLD2, ACAD11, FMO5, C8orf76, ABCC2, COL21A1, ABHD14B, GLO1, RGS11, S100A4, CYP4A22, PLA2R1, DNAH14, KRT33B, ALG8, CPO, DYSF, LRRC71, SLPI, VWA3B, CAPN11, KIF16B, RNASEL, TEKT2, FRMPD2, DISP3, PRH1, FIMP1, LMNTD2, CIZ1, ZNF229, NLRP12, PRB4, CFHR2, GFRA4, CTNS, XRCC3, KRT38, KLRG2, DYTN, BICDL2, ZNF215, LRRC34, SIN3B, MYBPH, CPB1, RFX6, CMYA5, PTCHD3, DMXL1, LRRK2, MMRN1, MAN2A2, TCHP, TNNI3K, SLC4A9, CD44, ZNF429, NLRP9, ANO7, PSG4, ARID4A, ALOX15B, ENPP3, AHSG, SLC8B1, ATP8B3, SH3TC2, FUT6, SUGCT, C7orf33, IL38, GCA, AKR1B10, NOXO1, TMEM82, PSRC1, MARCO, PKD2L1, CFAP100, RABEP2, GRIN3B, SAMD4A, TXNDC15, EXOC3L1, POGLUT3, PPIL4, CRNKL1, CD5L, GALNT8, TP53I3, SMIM43, C10orf53, EFCAB3, NAALADL2, CCDC171, SHQ1, METTL1, MKNK2, ABCA13, LAMB3, RHBDL1, CTSE, ACSM1, TMEM44, CFAP69, CCNJ, UCP3, GRAMD1C, ANXA3, NPC2, ERAP1, MAMDC4, LY9, TTC12, KRT76, THAP8, AKNAD1, C16orf89, ROS1, FASTKD1, GCFC2, PASK, OCM2, IQGAP3, DNAH1, SOHLH1, PGAM2, SIGLEC1, SMTNL1, KATNIP, ASIC5, RNF32, NDUFAF7, RETREG2, GTF2F1, ASB10, BRCA2, PXDNL, ALDH3B1, RHBDL2, IFT81, IDO2, FCRL2, MS4A14, GNAT3, NMRK2, THBS4, ERICH3, C11orf86, NR1I2, ACOT11, UNC45A, DCLRE1A, KCNAB3, PLB1, TG, LRRC27, ZNF772, HHATL, PCDHA3, ROBO4, SLC22A25, SECTM1, CEP164, ST6GALNAC6, HNRNPLL, TRNT1, ENDOV, ALLC, MGAM, RRH, C1orf185, ASPH, TM9SF1, CD1A, NPHP1, XIRP2, PLCZ1, IDUA, PSG5, NUDT7, STOX1, ZNF396, AP1M2, BAHD1, CATSPERG, FAM114A1, SEC23B, SH2D6, CD1B, EFHB, PLCE1, RDH12, FCER2, MYOF, RAB25, STKLD1, MMP1, DPP4, C9orf152, BPIFA3, WDR97, ASIC3, ANKRD23, APAF1, FAM221A, MAP9, CMTM4, FGL1, KRT74, GCNT2, STYXL1, ANGEL1, GOLGA3, ABHD18, FANCM, ASB16, RSPH6A, IL17RB, PPP1R42, SLC25A21, NDUFA5, LRRIQ3, SERPINB10, SLC13A1, OTOP1, MARCHF10, TMPRSS12, PLEKHG4, SIRPG, ZNF550, EPSTI1, AOAH, CEACAM1, SPATA4, NOD2, M1AP, NOX3, CD3D, CNKSR1, NLRX1, MMP10, CEP95, PCDHAC1, CFAP251, CHD1L, CCL26, GRK4, SLC6A18, PADI2, SULT1C3, NLRP6, APOC4, HGFAC, PRAMEF2, ALOX15, CFAP96, SNAPC4, SPAG4, BTNL2, FAM194C, PLAAT1, GML, CPA2, ADAMTS13, KLC3, VWA7, ASPM, PRR27, DENND2D, RANGRF, MUC22, MS4A6A, SYNE3, CROT, SLC46A2, ACIN1, YIPF7, BCS1L, METTL2B, WDR41, FSD2, KIAA0753, CRTC1, AXL, DEFA4, SLC25A45, TAC3, AK3, SEMG2, ENPP5, PRKD1, SELP, C17orf107, MYH13, ADAM2, UGT2B11, AGBL1, MCEMP1, MPIG6B, ERCC3, PSG9, TMEM170A, C18orf54, DEUP1, PZP, OTULINL, CDC27, CELA2B, CYP4F12, DUOX2, GALNT5, MRNIP, DPY19L4, PLOD1, DIS3, PLSCR2, C9, RPUSD1, APOC3, GOSR2, SFTPD, POLR2E, SRA1, IDI2, RGL3, C11orf65, P3H1, MAPK15, DCT, MMP27, ZNF417, CR2, GSG1, MTA2, SVOPL, DAND5, AAMDC, TACC2, LZTS2, PUM3, NEURL2, DOCK1, FCRL6, GSDME, NQO1, MTARC1, NRCAM, NGLY1, XIRP1, CD163L1, CLEC4C, CDK15, FAM187B, ZNF277, MYO1A, SLFNL1, OBSL1, SEMA3A, CFAP97D1, SUSD1, ETV3L, GNLY, MROH2B, ZSCAN16, F11, IFIH1, SLC7A13, CIP2A, DGAT2, JHY, KLK13, ART1, OARD1, CAPN12, SH3BP2, SERPINA10, SBNO2, TFPI2, PPM1J, NEK1, TRIB3, NLRP13, ZC2HC1C, ZNF418, OCEL1, AKR7L, ADCY4, TRAP1, ZNF571, CYP2F1, ZNF175, GSTA5, SIRT5, FYB2, PARM1, DHX34, GPLD1, LILRA3, SLC22A24, MMRN2, PLET1, CRYGN, TNFRSF25, CAPN1, HOOK2, PCK2, AURKB, MCEE, RAD18, GZMK, MICA, ARHGEF25, POFUT3, B4GALT7, CST4, TBC1D9B, RORC, CROCC, ADAMDEC1, TNFSF18, DDX11, PROSER3, EPS8L2, GBP3, SLC22A14, CRYBA2, TMEM176B, UNC93A, CMPK2, ACOT12, FIBCD1, CYP4B1, ADAM8, CEP89, GSDMC, NUP62, DNAI3, TEX14, MUC4, IGFBPL1, ACSM2A, EPX, KRTCAP2, CLEC11A, CDH17, AHCTF1, EAF2, CD1C, PRG2, DDO, C20orf173, CFAP90, NMRAL1, MEGF11, SCIN, RETSAT, CYP4X1, PLEKHO2, PRDM2, TRIM38, LDLRAD1, DBT, PDE4DIP, HSD17B13, C20orf96, CRISP2, DHCR7, ANXA9, SLC9A4, GAL3ST2, PHKB, IRAK3, PMS1, TULP2, DPEP2, MYH4, SLC10A6, RTKN, ZCCHC4, GIMAP4, NSUN6, ZFP69, PCDHA9, RBKS, C1QTNF12, CFHR1, ZNF556, KIF27, C8G, ZP4, AP4S1, ZNF142, FAM186A, MYH15, RESP18, VPS13C, SPATA18, PUSL1, SERPINA12, CCDC102B, BAZ2B, KIF20A, HAX1, ORC3, SLC26A8, SCN7A, USP45, MSH4, NOB1, DEPDC7, IMPG2, ADGRF3, PRIMPOL, IGFL1, SDHA, TYRP1, NTSR2, TMT1B, BAG4, CNTLN, VILL, CXXC1, SLC10A2, OPRM1, AVIL, TTLL9, TMEM54, IFT122, HELB, COPA, ZFP91, ANKRD60, GRK7, PCOLCE2, GANC, MINDY4, ELMO3, LGALS3BP, LRG1, CHAT, KLK14, CFAP43, HRG, TMEM45A, ABHD15, RHD, ANKRD30A, TREH, FBXO16, ACBD4, XYLB, TOGARAM2, ZNF329, KIR2DL1, MRPS14, TOP6BL, PLA1A, DNAH7, TRPM4, EHMT2, EEFSEC, SH2D3A, LPO, ART3, ABCC11, LIPK, RAB23, EXOC3L4, LIMS1, ALS2CL, RMND5B, SDSL, MLF1, STAB2, FAM162B, ADCK2, CCDC30, PGBD1, AMPD1, ALDH3B2, TEKT3, DYDC2, SLC25A47, ADGRE3, REM2, MS4A2, ECRG4, DRC5, C1orf94, ALPK2, DQX1, ERAP2, KHNYN, SDHAF4, VNN2, ELOVL7, FAM161A, CES1, PMS2, MMP19, MLKL, CST2, KIAA1755, AVEN, LAMB4, MMP8, SIRPD, CC2D2B, CRTAP, VPS41, SACK1H, RABAC1, ADH1A, NMS, B4GALNT2, SLC39A5, PADI1, SLC22A15, MYBPHL, CLEC9A, LCN12, ELSPBP1, DDX59, CAPS, GUF1, ARHGAP9, ZNHIT1, SFXN2, HMGCS2, NT5C1B-RDH14, ZNF442, HABP2, AZGP1, PLEKHG7, ADPRHL1, FMO2, COQ2, TCEA3, PDE1B, CIMIP2A, DEDD, ENTPD3, C17orf67, NHERF4, BAIAP3, FCN3, LRGUK, VARS2, GUCA2A, BCL2L12, FAM151A, TGM4, MED26, DMGDH, PTH2R, SPTBN5, SCRN2, SMPDL3B, TRIM31, ZNF426, CLPTM1L, DNASE2B, DCD, FUCA1, ATP5MJ, GLDC, SLC27A3, PRPH, IQCN, CWH43, CFHR4, SLC17A4, KIF9, GRAMD1A, DLL4, IFRD2, ABCG8, SEPTIN12, QRICH2, SLC14A2, PCSK4, ACOX3, COL6A6, DEFA6, SLC46A3, KHK, MYL5, THSD4, TMPRSS5, ZNF135, ACAD10, CD207, MIB1, TRPM8, ARGFX, OLFML2B, ZNF155, UGGT2, OR7G1, KRT36, CLPSL1, C12orf56, YME1L1, OLFM4, SNX31, TGM7, PARP4, IGF2, RGS22, SELENBP1, MICB, WDR64, GEMIN5, HTRA4, LILRB1, AMZ2, PHLDB3, BPIFB3, UGT1A10, DRC8, ANKRD27, NEBL, NAALADL1, SPATA45, CCDC110, UGT2B10, ANKIB1, ZNF410, C9orf43, COL22A1, FAHD1, NME9, TMPRSS9, PTGDR, NME8, SERGEF, MRPL28, NRAP, CYP11B1, HYKK, S100A11, MRPS15, TRIM17, PCM1, MRM3, SLC5A11, ANLN, ITGB6, TMEM14B, CDC20B, CYP2B6, ABCA9, CCNC, ASAH2, ABCC10, NLRP4, DHX58, HSD17B2, KRT26, ALKBH3, CCDC78, PCSK9, MTFR2, CAPN3, BTNL8, LCN8, AGER, ROPN1L, CPA6, COL6A5, CCDC7, NLRP14, CEP192, CCNI2, COG5, SPEF2, DLEC1, BRICD5, CYP2C8, KRT75, GSDMD, TPH1, FCRL3, PPP1R36, XRRA1, MISP, UQCRH, SLC25A19, SPATA33, UTS2B, LTV1, GUCA1C, HEATR4, TRIM5, DIS3L, MST1, AGR3, CFTR, SHCBP1L, SYNM, CHMP2B, C11orf21, CD33, WFDC1, ABCA8, GAA, SNTG2, LONP2, C19orf44, NIPSNAP3B, DZANK1, TRIM63, WNT10A, APTX, ACE, GARIN5A, NLRP8, PRDM7, VWA5B1, TEP1, DCAKD, TRIP11, IL20, MYOM2, LSG1, CEACAM4, SCGB1D1, ZNF80, SPMIP3, DRAXIN, ZBBX, APPL2, TSPAN19, CD36, WDR27, TATDN3, ABCA7, AGMO, SPAG8, C6orf118, BBS1, FAM81B, MTUS1, ATP2C2, MYLK2, CFAP44, MMP3, KRR1, RAPGEF6, SLC15A3, IL17F, SSUH2, HKDC1, POLN, ACSM3, ICAM3, NEIL1, MUC17, KLRK1, TP53AIP1, C3orf49, RP1L1, GUCA1B, SLC25A39, TRPM3, ACSBG2, MYH8, PI16, SLCO1B1, CYP1A1, SLC45A4, FARP1, TTC16, KLRC1, HBM, PMPCA, CIDEB, LIAT1, DPY19L2, CPA4, RYR1, CAPG, PAPSS1, TRIM22, UNC50, NCCRP1, CMA1, ZNF729, TRMO, FLYWCH1, CFAP299, ATAT1, TMEM231, PYGM, NME1-NME2, MSS51, ENKD1, ABCC12, CGN, IL17RC, CYP3A5, SEZ6L2, ANGPTL7, CALHM2
